Paper: PMC7757589
Source: Rummagene, which extracts columns of genes from supplementary tables. Genes are given as human symbols even where the study used another organism, and not in the table's order.

Column: cell.2020.0040.nxml--Abbreviation
Caption: of 95°C for 3 seconds, and 60°C for 30 seconds. Primers are listed in **Table 3**  Primers Used for Gene Expression with Corresponding Marker Function and Assay IDPOU5F1NANOGNEUROG1NESTUBB3MAP2SYNPRDLG4SLC17A6SLC32A1GFAPGUSBHPRT1POLR2A
Genes (12): GFAP, TNNT2, SYNPR, NKX2-5, CDH1, NES, MAPT, TUBB3, DLG4, PAX6, MAP2, TJP1

Column: cell.2020.0040.nxml--Gene_symbol
Genes (14): NEUROG1, GUSB, MAP2, NANOG, SLC17A6, DLG4, POLR2A, GFAP, SLC32A1, POU5F1, SYNPR, HPRT1, TUBB3, NES
